Paper: PMC6293262
Gene lists read by software from the paper's tables and supplementary files (Rummagene). Names were converted to human gene symbols, whatever the organism studied; row order is not kept.

Column: CCR3-6-2371-s001.xlsx-Sheet1-Gene
Caption: Click here for additional data file
Genes (60): EHMT1 ARRDC1 LCN10 GRIN1 TUBB4B NRARP TMEM210 LCNL1 MAN1B1 AGPAT2 MRPL41 DPH7 NDOR1 LCN12 NELFB TRAF2 FUT7 LCN6 PAXX RNF224 EDF1 DPP7 RNF208 TOR4A LCN8 TPRN CACNA1B CCDC183 TMEM203 PTGDS PNPLA7 NPDC1 NOXA1 LCN15 ANAPC2 ENTPD2 STPG3 AJM1 EGFL7 LRRC26 CIMIP2A MAMDC4 EXD3 PHPT1 TMEM141 NSMF C8G SLC34A3 RABL6 ENTPD8 ZMYND19 NOTCH1 UAP1L1 FBXW5 CLIC3 DIPK1B CYSRT1 SSNA1 ABCA2 SAPCD2
